Paper: PMC13709488
Gene lists read by software from the paper's tables and supplementary files (Rummagene). Names were converted to human gene symbols, whatever the organism studied; row order is not kept.

Column: v1.xml-Table_1-Gene
Genes (6): NOD2 TICAM1 TLR3 TLR7 TLR8 TRAF3
